Source: Rummagene, which extracts columns of genes from supplementary tables. Genes are given as human symbols even where the study used another organism, and not in the table's order.

Genes (6): F3, F5, F8, F7, F2, ATP5PF
Column: 41380_2018_298_MOESM1_ESM.docx-0-Secondary_Structure
Caption: those cohorts are included in reports from the parent studies and in Supplementary Text **6**  Supplemental materials

Genes (5): ATP5PF, F7, F5, F3, F2
Column: 41380_2018_298_MOESM1_ESM.docx-1-Secondary_Structure
Caption: those cohorts are included in reports from the parent studies and in Supplementary Text **6**  Supplemental materials

Genes (10): F8, F2, F10, F12, F9, ATP5PF, F3, F7, F11, F5
Column: 41380_2018_298_MOESM1_ESM.docx-3-Secondary_structure
Caption: those cohorts are included in reports from the parent studies and in Supplementary Text **6**  Supplemental materials

Genes (6): FERMT2, MEF2C, SORL1, CASS4, PTK2B, CR1
Column: 41380_2018_298_MOESM1_ESM.docx-55-IGAPa_1
Caption: those cohorts are included in reports from the parent studies and in Supplementary Text **6**  Supplemental materials

Genes (17): MEF2C, CD2AP, CR1, PTK2B, ZCWPW1, PICALM, MS4A6A, CLU, CELF1, INPP5D, ABCA7, SORL1, BIN1, EPHA1, FERMT2, CASS4, NME8
Column: 41380_2018_298_MOESM1_ESM.docx-56-Gene
Caption: those cohorts are included in reports from the parent studies and in Supplementary Text **6**  Supplemental materials

Paper: PMC6548676
